Source: Rummagene, which extracts columns of genes from supplementary tables. Genes are given as human symbols even where the study used another organism, and not in the table's order.

Genes (8): FLT1 FLT4 NRP1 NRP2 VEGFA VEGFB VEGFC VEGFD
Column: mv-v15-1997.nxml--Gene_name
Caption: **Table 1**  Gene array analysisVEGFVEGFAVEGFBVEGFCVEGFDVEGFEPlGFVEGF receptorsVEGFR-1VEGFR-2VEGFR-3VEGF co-receptorsNRP1NRP2

Paper: PMC2756519
